Source: Rummagene, which extracts columns of genes from supplementary tables. Genes are given as human symbols even where the study used another organism, and not in the table's order.

Genes (18): CXCL8, DNMT3A, DNMT3B, HDAC1, HDAC2, HDAC4, HMGB1, IL15, IL1B, IL4, IL6, MICB, PSMA5, PSMB2, PSMB8, PSME2, TLR2, TLR4
Column: pntd.0005643.s004.docx-0-
Caption: comparable and we could not find any statistically significant differential expression due to diabetes (**S3 Table**)  mRNA expression in PBMC’s of diabetic melioidosis cases (n = 20) compared to non-diabetic melioidosis cases (n = 10).(DOCX)  Click here for additional data file

Genes (19): CCL5, CXCL8, DNMT3A, DNMT3B, HDAC1, HDAC2, HDAC4, HMGB1, IL15, IL18, IL4, IL6, MICB, PSMA5, PSMB2, PSMB8, PSME2, TLR2, TLR4
Column: pntd.0005643.s003.docx-0-Primer_Name
Caption: The primers for the gene expression analysis study (Table 1, **S2 Table**)  Primer details for Gene expression analysis.(DOCX)  Click here for additional data file

Genes (22): CCL5, CXCL8, DNMT3A, DNMT3B, GAPDH, HDAC1, HDAC2, HDAC4, HMGB1, IL10, IL15, IL18, IL4, IL6, MICB, PLCE1, PSMA5, PSMB2, PSMB8, PSME2, TLR2, TLR4
Column: pntd.0005643.s002.docx-0-Abbreviated_name
Caption: List of gene targets investigated, their full name and biological role.(DOCX)  Click here for additional data file

Paper: PMC5498071
